Paper: PMC9798635 (part 2 of 3)
Gene lists read by software from the paper's tables and supplementary files (Rummagene). Names were converted to human gene symbols, whatever the organism studied; row order is not kept.

Column: 13058_2022_1591_MOESM3_ESM.xlsx-DEGS_upreg_with_MBZ_treatment-MDA-MB-231
Caption: MDA-MB-2**3**  Additional file 3. Differential Expression Data
Genes (974): AADAC, ABCA1, ABCA10, ABCA5, ABCC2, ABCC9, ABCG4, ABHD12B, ABI3, ABI3BP, ACAP1, ACHE, ACSM4, ACTBL2, ADAMTS1, ADAMTS13, ADAMTS16, ADAMTS6, ADAMTS9, ADAMTSL4, ADAP1, ADGRF3, ADGRF4, ADHFE1, ADM2, ADTRP, AGBL2, AGR2, AHRR, AIM2, AKR1C1, AKR1C2, AKR1D1, ALDH8A1, ALK, ALKBH8, ALOX12B, ALOXE3, AMDHD1, AMN1, AMPD1, ANGPT4, ANGPTL6, ANK3, ANKRD24, ANKRD30B, ANKRD55, ANKRD7, ANO9, ANXA10, ANXA8, ANXA8L1, AOC2, AOC3, AOX1, ARC, ARMCX4, ARR3, ARRDC3, ARRDC4, ARSA, ASAH2, ASNS, ATF3, ATOH1, ATP12A, ATP2B1, ATP2C2, ATP6V0D2, AVPR2, AXDND1, B3GAT2, BACH1, BATF2, BBS10, BCAN, BCL2L14, BEST1, BEX2, BHLHA15, BICDL1, BIK, BIRC3, BMP2, BMPER, BSN, BST1, BTBD19, BTNL2, C10orf143, C11orf16, C11orf71, C11orf86, C13orf46, C19orf18, C19orf33, C19orf38, C1QTNF12, C1RL, C1S, C1orf105, C1orf116, C2orf15, C3, C3AR1, C4A, C4BPA, C4orf54, C5AR1, C5AR2, C6orf132, C7orf57, C8G, CABYR, CACNA1F, CACNG8, CAMK1G, CAPN8, CARD14, CARD16, CARD9, CARNS1, CASS4, CATSPERG, CCDC122, CCDC148, CCDC163, CCDC171, CCDC181, CCDC183, CCDC184, CCDC185, CCDC62, CCL26, CCL5, CCN3, CCND2, CCNP, CD27, CD300C, CD38, CD8A, CDA, CDH15, CDH22, CDH23, CDK15, CDKL2, CEACAM1, CEBPB, CELF4, CEMIP, CEP83, CERKL, CES3, CES4A, CFAP263, CFAP300, CFAP43, CFAP54, CFAP57, CFAP69, CFAP70, CFAP96, CFB, CH25H, CHAC1, CHRNA1, CILP2, CIMAP1B, CIMAP1C, CIMIP5, CITED2, CLDN1, CLDND2, CLIC2, CLTRN, CMKLR2, CMTR2, CNGB1, CNTF, CNTNAP1, COL12A1, COL15A1, COL16A1, COL1A2, COL20A1, COL4A6, COL8A2, COQ10B, CORIN, COXFA4L2, CPA4, CPAMD8, CPEB2, CPEB3, CPEB4, CPLX1, CPM, CPNE9, CREBRF, CRISPLD2, CRLF2, CRYBB3, CSGALNACT1, CSKMT, CST7, CTH, CTRB2, CTSS, CXCL2, CXCL3, CXCL8, CYLD, CYP11A1, CYP1A1, CYP1B1, CYP2E1, CYP2W1, CYSRT1, DAAM1, DACT1, DAW1, DBH, DCST2, DCT, DDIT3, DDN, DDR2, DDX60, DEFB1, DEMA1, DERL3, DHRS2, DHX58, DIO1, DIO2, DIPK1B, DKK1, DLX2, DMGDH, DMKN, DNAAF11, DNAH10, DNAH12, DNAH14, DNAH5, DNAH6, DNAJB4, DNAJB9, DNAJC12, DNAJC25, DNALI1, DNER, DNHD1, DOC2A, DOCK11, DOCK3, DPP4, DPYS, DQX1, DRC5, DRC8, DUSP1, DUSP10, DUSP19, DUSP8, DYNLT2, EBF1, EEIG1, EFCAB12, EFCAB8, EFCAB9, EFNB1, EHF, EID3, EIF2AK3, ELAPOR1, ELL3, EME2, EN2, ENOX1, ENTPD7, EPHA4, EPPK1, ERC2, ERICH2, ERLN, ERN1, ERO1B, ESRP1, EVI2A, EVI2B, EXOC3L1, F2RL3, F3, FA2H, FAAH, FAAH2, FAM151B, FAM167A, FAM184A, FAM194C, FAM222A, FAM227A, FAM86B1, FAS, FAT2, FBN2, FBXL13, FBXW10, FBXW10B, FCMR, FER1L6, FGF1, FGF7, FICD, FKBP14, FLACC1, FLG, FMO5, FOS, FOSB, FOXD4L4, FRZB, FST, FSTL3, FTL, FUOM, FUT6, FZD4, GABARAPL1, GADD45A, GADD45G, GAL, GALNT9, GARIN1A, GBGT1, GBP3, GBP4, GBP5, GCM1, GCNA, GDF15, GEM, GFPT1, GIPR, GJB3, GJD3, GLCCI1, GLP2R, GLYCTK, GNRH2, GOLGA5, GOLGA7B, GON7, GPCPD1, GPNMB, GPR146, GPR17, GPR20, GPR75, GPR85, GPRC5B, GPRC5D, GRIK5, GRM1, GSG1, H1-2, H2AC6, H2BC11, H2BC12, H2BC15, H2BC18, H2BC21, H2BC4, H2BC5, H2BC6, H4C14, H4C2, H4C8, HAND1, HAS3, HDAC9, HERC5, HERC6, HERPUD1, HES7, HEY1, HHIPL2, HIC1, HKDC1, HLA-F, HMGCS1, HMOX1, HOXB9, HPD, HPN, HPX, HRNR, HS6ST3, HSD11B1, HSD17B14, HSF4, HSPA13, HSPA5, HSPA6, HSPB8, HYDIN, HYOU1, IFI44, IFI44L, IFIH1, IFIT1, IFIT2, IFIT3, IFRD1, IFTAP, IGDCC4, IGFBP1, IGSF10, IL12A, IL15, IL1A, IL1R2, IL23A, IL24, IL32, IL4I1, IL6, IL6R, IL6ST, IL7R, INCA1, ING3, INHBA, INHBE, INKA1, INSL4, IQCH, IQGAP2, IRF5, ISG15, ISG20, ITGAM, ITGB7, JMY, JPH3, JUNB, KCNC3, KCNJ12, KCNK9, KCNMB3, KCNQ3, KCNS1, KCNT1, KCP, KDM1B, KDM7A, KIAA0040, KIAA1755, KIF21B, KLF15, KLF4, KLHDC7B, KLHL33, KLLN, KLRC2, KLRC3, KLRD1, KPNA5, KPNA7, KRT14, KRT16, KRT17, KRT33B, KRT34, KRTAP2-3, KYNU, LACC1, LAMA1, LAMC2, LAMP3, LARP1B, LBH, LBHD1, LCA5L, LCN12, LCN2, LDLRAD4, LEKR1, LILRB3, LIMA1, LOC124904411, LOXL4, LPAR5, LPAR6, LRG1, LRGUK, LRRC56, LRRC69, LRRIQ1, LRRN2, LSAMP, LSMEM1, LTA, LURAP1L, LY75, LYG1, LYRM7, LYSMD3, LZTFL1, MADCAM1, MAF, MAFF, MAGEC1, MAGIX, MAL2, MAMSTR, MAN1A1, MANF, MAP1A, MAP3K7CL, MAPK15, MATK, MB, MB21D2, MBNL2, MC1R, MCEE, MCF2L2, MEI1, MEIOB, MEIS3, METTL27, MFSD2B, MGAM, MIF, MISP, MKX, MMP1, MMP13, MMP19, MOSPD1, MPP4, MPZL3, MRC1, MRNIP, MROH8, MRPL23, MRPS24, MSANTD1, MSH4, MTMR7, MTUS1, MUC12, MUC20, MXD1, MYCBPAP, MYH7B, MYO15B, MYO16, MYO1G, MYO7B, MYOM3, MYOZ3, MYPN, N4BP2, NABP1, NAMPT, NAP1L3, NAPB, NAPSA, NBPF20, NCF2, NCR3LG1, NDST2, NDUFV2, NECTIN4, NEURL1, NFKB2, NFKBIE, NFXL1, NGF, NID2, NIPAL1, NKX2-8, NLRP10, NME5, NMRK1, NOCT, NPC1L1, NPHS1, NPL, NPY1R, NR4A1, NR4A2, NR4A3, NRBF2, NTN4, NUPR1, NYAP1, OASL, OBSCN, ODC1, OLAH, OSGIN1, OTOGL, OTUD1, OVGP1, P2RX6, PADI1, PAGE2B, PAM16, PAPLN, PAPPA2, PARM1, PATL2, PAX8, PCLO, PCSK5, PDE2A, PDE4DIP, PDE6B, PDE6G, PDP1, PDZD2, PDZD4, PDZK1IP1, PELI2, PER1, PEX5L, PFKFB2, PGM3, PHLDB2, PI16, PIANP, PID1, PIK3CG, PIK3IP1, PINLYP, PIP5KL1, PIPOX, PIWIL2, PKD1L1, PKD1L2, PKD1L3, PKDREJ, PLA2G4A, PLA2G4C, PLAAT2, PLB1, PLCG2, PLCH2, PLCXD2, PLEKHG4, PLEKHS1, PLIN4, PLK2, PLK5, PLPP5, PLXNC1, PMAIP1, PNCK, POLR2J2, POLR3G, POU2F2, PPIL6, PPM1K, PPP1R15A, PPP1R1C, PRKG2, PRLR, PROCA1, PROM2, PRR29, PRRG2, PRSS16, PRSS2, PRSS22, PRSS27, PSG4, PSORS1C1, PTAFR, PTGER4, PTGS2, PTPN22, PTPRB, PTPRC, PTPRH, PTPRR, PUS10, PYGM, PYROXD1, QRICH2, QTMAN, RAB26, RAB27B, RAB3B, RAB3IL1, RAP1GAP, RASD2, RASGRF2, RASGRP1, RASGRP3, RCAN1, REELD1, RELB, RELN, RERG, RGS2, RIDA, RIGI, RIMS1, RIMS2, RINL, RND1, RND2, RND3, RNF103-CHMP3, RNF207, RNF223, RNF224, RPA4, RPGRIP1, RPL3L, RRAD, RSAD2, RTL9, RUNX2, RWDD2A, RYR3, S100A14, S1PR1, SAA1, SAA2, SAMD5, SAMD9, SAMD9L, SAXO1, SBSN, SC5D, SCAND3, SCART1, SCEL, SCFD1, SCG2, SCG5, SCN3A, SCN4A, SCN9A, SCX, SDF2L1, SEC11C, SENP8, SERP1, SERPINB2, SERPINE1, SERPINE3, SERPINI1, SESN2, SFR1, SGK1, SGK3, SGTB, SH2D2A, SH2D5, SHISA2, SHOC1, SIPA1L2, SKAP1, SLAMF7, SLC13A3, SLC16A1, SLC16A12, SLC16A6, SLC16A8, SLC22A1, SLC22A23, SLC22A31, SLC25A45, SLC26A11, SLC26A4, SLC26A9, SLC2A11, SLC2A9, SLC31A2, SLC34A3, SLC3A2, SLC6A13, SLC6A3, SLC6A4, SLC7A11, SLC7A2, SLC9A3, SLC9A9, SLCO1B3, SLIT1, SMIM31, SMIM47, SMKR1, SNAI1, SNORC, SOAT2, SOCS2, SORBS1, SORCS2, SOWAHC, SP140, SPATA17, SPATA24, SPATA32, SPDYE6, SPINK1, SPINK4, SPMIP4, SPNS2, SPP1, SPTBN5, SPX, SQSTM1, SRGAP3, SRMS, SRP19, SRPK3, SSTR3, ST6GALNAC5, STAC3, STC2, STEAP4, STK31, STOX2, STPG4, STX11, STX1B, STX3, SULT1C2, SUN3, SWI5, SWT1, SYNPO, SYP, SYT1, SYT13, SYT16, SYTL3, SYVN1, TAF12, TAF4B, TAS1R3, TBC1D10C, TBC1D32, TC2N, TCP11L2, TEKT3, TEX48, TEX52, TFPI2, TG, TGM1, TGM4, TH, THBD, THEMIS2, THSD7B, TIGAR, TINCR, TIPARP, TLCD2, TLL2, TM4SF19, TMC4, TMED6, TMEM106A, TMEM125, TMEM132B, TMEM144, TMEM17, TMEM182, TMEM198, TMEM217, TMEM236, TMEM266, TMEM45A, TMEM45B, TMEM59L, TMEM67, TMIE, TMPRSS5, TNFAIP3, TNFRSF11B, TNFRSF25, TNFRSF8, TNFRSF9, TNFSF15, TNIP3, TNS1, TNXB, TPH1, TPPP, TPPP3, TRAF1, TRANK1, TRAPPC6A, TRAPPC6B, TRIB3, TRIM29, TRIM46, TRIM61, TRIM66, TRIM72, TRIML2, TRPM3, TRPV3, TSACC, TSC22D2, TSLIG1, TSPAN12, TSPAN8, TSPYL2, TTC21A, TTC34, TTYH1, TULP2, TVP23B, TVP23C, TXK, TYMP, UGCG, UNC13A, UNC79, UQCC5, USP18, VAMP5, VASN, VNN1, VSIR, VWCE, WDR38, WDR5B, WDR86, WDR97, WFDC3, WIPI1, WNT11, WNT2B, YAE1, YOD1, YPEL2, ZACN, ZBTB32, ZBTB7C, ZC3H12A, ZC3H12C, ZC3HAV1, ZCWPW1, ZDHHC11, ZFAND2A, ZFP2, ZFP69B, ZGLP1, ZNF114, ZNF165, ZNF23, ZNF441, ZNF474, ZNF572, ZNF582, ZNF682, ZNF697, ZNF841, ZNF844, ZSCAN12, ZSCAN5A

Column: 13058_2022_1591_MOESM3_ESM.xlsx-DEGS_upreg_with_MBZ_treatment-Unnamed_15
Caption: MDA-MB-2**3**  Additional file 3. Differential Expression Data
Genes (974): AADAC, ABCA1, ABCA10, ABCA5, ABCC2, ABCC9, ABCG4, ABHD12B, ABI3, ABI3BP, ACAP1, ACHE, ACSM4, ACTBL2, ACTL10, ADAMTS1, ADAMTS13, ADAMTS16, ADAMTS6, ADAMTS9, ADAMTSL4, ADAP1, ADGRF3, ADGRF4, ADHFE1, ADM2, ADTRP, AGBL2, AGR2, AHRR, AIM2, AKR1C1, AKR1C2, AKR1D1, ALDH8A1, ALK, ALKBH8, ALOX12B, ALOXE3, AMDHD1, AMN1, AMPD1, ANGPT4, ANGPTL6, ANK3, ANKRD24, ANKRD30B, ANKRD55, ANKRD7, ANO9, ANXA10, ANXA8, ANXA8L1, AOC2, AOC3, AOX1, ARC, ARMCX4, ARMCX5-GPRASP2, ARR3, ARRDC3, ARRDC4, ARSA, ASAH2, ASNS, ATF3, ATOH1, ATP12A, ATP2B1, ATP2C2, ATP6V0D2, AVPR2, AXDND1, B3GAT2, BACH1, BATF2, BBS10, BCAN, BCL2L14, BEST1, BEX2, BHLHA15, BICDL1, BIK, BIRC3, BMP2, BMPER, BSN, BST1, BTBD19, BTNL2, C10orf143, C11orf16, C11orf71, C11orf86, C13orf46, C19orf18, C19orf33, C19orf38, C1QTNF12, C1RL, C1S, C1orf105, C1orf116, C2orf15, C3, C3AR1, C4A, C4BPA, C4orf54, C5AR1, C5AR2, C6orf132, C7orf57, C8G, CABYR, CACNA1F, CACNG8, CAMK1G, CAPN8, CARD14, CARD16, CARD9, CARNS1, CASS4, CATSPERG, CCDC122, CCDC148, CCDC163, CCDC171, CCDC181, CCDC183, CCDC184, CCDC185, CCDC62, CCL26, CCL5, CCND2, CCNP, CD27, CD300C, CD38, CD8A, CDA, CDH15, CDH22, CDH23, CDK15, CDKL2, CEACAM1, CEBPB, CELF4, CEMIP, CEP83, CERKL, CES3, CES4A, CFAP263, CFAP300, CFAP43, CFAP54, CFAP57, CFAP69, CFAP70, CFAP96, CFB, CH25H, CHAC1, CHRNA1, CILP2, CIMAP1B, CIMAP1C, CIMIP5, CITED2, CLDN1, CLDND2, CLIC2, CLTRN, CMKLR2, CMTR2, CNGB1, CNTF, CNTNAP1, COL12A1, COL15A1, COL16A1, COL1A2, COL20A1, COL4A6, COL8A2, COQ10B, CORIN, COXFA4L2, CPA4, CPAMD8, CPEB2, CPEB3, CPEB4, CPLX1, CPM, CPNE9, CREBRF, CRISPLD2, CRLF2, CRYBB3, CSGALNACT1, CSKMT, CST7, CTH, CTRB2, CTSS, CXCL2, CXCL3, CXCL8, CYLD, CYP11A1, CYP1A1, CYP1B1, CYP2E1, CYP2W1, CYSRT1, DAAM1, DACT1, DAW1, DBH, DCST2, DCT, DDIT3, DDN, DDR2, DDX60, DEFB1, DEMA1, DERL3, DHRS2, DHX58, DIO1, DIO2, DIPK1B, DKK1, DLX2, DMGDH, DMKN, DNAAF11, DNAH10, DNAH12, DNAH14, DNAH5, DNAH6, DNAJB4, DNAJB9, DNAJC12, DNAJC25, DNALI1, DNER, DNHD1, DOC2A, DOCK11, DOCK3, DPP4, DPYS, DQX1, DRC5, DRC8, DUSP1, DUSP10, DUSP19, DUSP8, DYNLT2, EBF1, EEIG1, EFCAB12, EFCAB8, EFCAB9, EFNB1, EHF, EID3, EIF2AK3, ELAPOR1, ELL3, EME2, EN2, ENOX1, ENTPD7, EPHA4, EPPK1, ERC2, ERICH2, ERLN, ERN1, ERO1B, ESRP1, EVI2A, EVI2B, EXOC3L1, F2RL3, F3, FA2H, FAAH, FAAH2, FAM151B, FAM167A, FAM184A, FAM194C, FAM222A, FAM227A, FAM86B1, FAS, FAT2, FBN2, FBXL13, FBXW10, FBXW10B, FCMR, FER1L6, FGF1, FGF7, FICD, FKBP14, FLACC1, FLG, FMO5, FOS, FOSB, FOXD4L4, FRZB, FST, FSTL3, FTL, FUOM, FUT6, FZD4, GABARAPL1, GADD45A, GADD45G, GAL, GALNT9, GARIN1A, GBGT1, GBP3, GBP4, GBP5, GCM1, GCNA, GDF15, GEM, GFPT1, GIPR, GJB3, GJD3, GLCCI1, GLP2R, GLYCTK, GNRH2, GOLGA5, GOLGA7B, GON7, GPCPD1, GPNMB, GPR146, GPR17, GPR20, GPR75, GPR85, GPRC5B, GPRC5D, GRIK5, GRM1, GSG1, H1-2, H2AC6, H2BC11, H2BC12, H2BC15, H2BC18, H2BC21, H2BC5, H3C2, H4C14, H4C2, H4C8, HAND1, HAS3, HDAC9, HERC5, HERC6, HERPUD1, HES7, HEY1, HHIPL2, HIC1, HKDC1, HLA-F, HMGCS1, HMOX1, HOXB9, HPD, HPN, HPX, HRNR, HS6ST3, HSD11B1, HSD17B14, HSF4, HSPA13, HSPA5, HSPA6, HSPB8, HYDIN, HYOU1, IFI44, IFI44L, IFIH1, IFIT1, IFIT2, IFIT3, IFRD1, IFTAP, IGDCC4, IGFBP1, IGSF10, IL12A, IL15, IL1A, IL1R2, IL23A, IL24, IL32, IL4I1, IL6, IL6R, IL6ST, IL7R, INCA1, ING3, INHBA, INHBE, INKA1, INSL4, IQCH, IQGAP2, IRF5, ISG15, ISG20, ITGAM, ITGB7, JMY, JPH3, JUNB, KCNC3, KCNJ12, KCNK9, KCNMB3, KCNQ3, KCNS1, KCNT1, KCP, KDM1B, KDM7A, KIAA0040, KIAA1755, KIF21B, KLF15, KLF4, KLHDC7B, KLHL33, KLLN, KLRC2, KLRC3, KLRD1, KPNA5, KPNA7, KRT14, KRT16, KRT17, KRT33B, KRT34, KRTAP2-3, KYNU, LACC1, LAMA1, LAMC2, LAMP3, LARP1B, LBH, LBHD1, LCA5L, LCN12, LCN2, LDLRAD4, LEKR1, LILRB3, LIMA1, LOXL4, LPAR5, LPAR6, LRG1, LRGUK, LRRC56, LRRC69, LRRIQ1, LRRN2, LSAMP, LSMEM1, LTA, LURAP1L, LY75, LYG1, LYRM7, LYSMD3, LZTFL1, MADCAM1, MAF, MAFF, MAGEC1, MAGIX, MAL2, MAMSTR, MAN1A1, MANF, MAP1A, MAP3K7CL, MAPK15, MATK, MB, MB21D2, MBNL2, MC1R, MCEE, MCF2L2, MEF2B, MEI1, MEIOB, MEIS3, METTL27, MFSD2B, MGAM, MIF, MISP, MKX, MMP1, MMP13, MMP19, MOSPD1, MPP4, MPZL3, MRC1, MRNIP, MROH8, MRPS24, MSANTD1, MSH4, MTMR7, MTUS1, MUC12, MUC20, MXD1, MYCBPAP, MYH7B, MYO15B, MYO16, MYO1G, MYO7B, MYOM3, MYOZ3, MYPN, N4BP2, NABP1, NAMPT, NAP1L3, NAPB, NAPSA, NBPF20, NCF2, NCR3LG1, NDST2, NDUFV2, NECTIN4, NEURL1, NFKB2, NFKBIE, NFXL1, NGF, NID2, NIPAL1, NKX2-8, NLRP10, NME5, NMRK1, NOCT, NPC1L1, NPHS1, NPL, NPY1R, NR4A1, NR4A2, NR4A3, NRBF2, NTN4, NUPR1, NYAP1, OASL, OBSCN, ODC1, OLAH, OSGIN1, OTOGL, OTUD1, OVGP1, P2RX6, PADI1, PAGE2B, PAM16, PAPLN, PAPPA2, PARM1, PATL2, PAX8, PCLO, PCSK5, PDE2A, PDE4DIP, PDE6B, PDE6G, PDP1, PDZD2, PDZD4, PDZK1IP1, PELI2, PER1, PEX5L, PFKFB2, PGM3, PHLDB2, PI16, PIANP, PID1, PIK3CG, PIK3IP1, PINLYP, PIP5KL1, PIPOX, PIWIL2, PKD1L1, PKD1L2, PKD1L3, PKDREJ, PLA2G4A, PLA2G4C, PLAAT2, PLB1, PLCG2, PLCH2, PLCXD2, PLEKHG4, PLEKHS1, PLIN4, PLK2, PLK5, PLPP5, PLXNC1, PMAIP1, PNCK, POLR2J2, POLR3G, POU2F2, PPIL6, PPM1K, PPP1R15A, PPP1R1C, PRKG2, PRLR, PROCA1, PROM2, PRR29, PRRG2, PRSS16, PRSS2, PRSS22, PRSS27, PSG4, PSORS1C1, PTAFR, PTGER4, PTGS2, PTPN22, PTPRB, PTPRC, PTPRH, PTPRR, PUS10, PYGM, PYROXD1, QRICH2, QTMAN, RAB26, RAB27B, RAB3B, RAB3IL1, RAP1GAP, RASD2, RASGRF2, RASGRP1, RASGRP3, RCAN1, REELD1, RELB, RELN, RERG, RGS2, RGS5, RIDA, RIGI, RIMS1, RIMS2, RINL, RND1, RND2, RND3, RNF103-CHMP3, RNF207, RNF223, RNF224, RPA4, RPGRIP1, RPL3L, RRAD, RSAD2, RTL9, RUNX2, RWDD2A, RYR3, S100A14, S1PR1, SAA1, SAA2, SAMD5, SAMD9, SAMD9L, SAXO1, SBSN, SC5D, SCAND3, SCART1, SCEL, SCFD1, SCG2, SCG5, SCN3A, SCN4A, SCN9A, SCX, SDF2L1, SEC11C, SENP8, SERP1, SERPINB2, SERPINE1, SERPINE3, SERPINI1, SESN2, SFR1, SGK1, SGK3, SGTB, SH2D2A, SH2D5, SHISA2, SHOC1, SIPA1L2, SKAP1, SLAMF7, SLC13A3, SLC16A1, SLC16A12, SLC16A6, SLC16A8, SLC22A1, SLC22A23, SLC22A31, SLC25A45, SLC26A11, SLC26A4, SLC26A9, SLC2A11, SLC2A9, SLC31A2, SLC34A3, SLC3A2, SLC6A13, SLC6A3, SLC6A4, SLC7A11, SLC7A2, SLC9A3, SLC9A9, SLCO1B3, SLIT1, SMIM31, SMKR1, SNAI1, SNORC, SOAT2, SOCS2, SOD2, SORBS1, SORCS2, SOWAHC, SP140, SPATA17, SPATA24, SPATA32, SPDYE6, SPINK1, SPINK4, SPMIP4, SPNS2, SPP1, SPTBN5, SPX, SQSTM1, SRGAP3, SRMS, SRP19, SRPK3, SSTR3, ST6GALNAC5, STAC3, STC2, STEAP4, STK31, STOX2, STPG4, STX11, STX1B, STX3, SULT1C2, SUN3, SWI5, SWT1, SYNPO, SYP, SYT1, SYT13, SYT16, SYTL3, SYVN1, TAF12, TAF4B, TAS1R3, TBC1D10C, TBC1D32, TC2N, TCP11L2, TEKT3, TEX48, TEX52, TFPI2, TG, TGM1, TGM4, TH, THBD, THEMIS2, THSD7B, TIGAR, TINCR, TIPARP, TLCD2, TLL2, TM4SF19, TMC4, TMED6, TMEM106A, TMEM125, TMEM132B, TMEM144, TMEM17, TMEM182, TMEM198, TMEM217, TMEM236, TMEM266, TMEM45A, TMEM45B, TMEM59L, TMEM67, TMIE, TMPRSS5, TNFAIP3, TNFRSF11B, TNFRSF25, TNFRSF8, TNFRSF9, TNFSF15, TNIP3, TNS1, TNXB, TPH1, TPPP, TPPP3, TRAF1, TRANK1, TRAPPC6A, TRAPPC6B, TRIB3, TRIM29, TRIM46, TRIM61, TRIM66, TRIM72, TRIML2, TRPM3, TRPV3, TSACC, TSC22D2, TSLIG1, TSPAN12, TSPAN8, TSPYL2, TTC21A, TTC34, TTYH1, TULP2, TVP23B, TVP23C, TXK, TYMP, UGCG, UNC13A, UNC79, UQCC5, USP18, VAMP5, VASN, VNN1, VSIR, VWCE, WDR38, WDR5B, WDR86, WDR97, WFDC3, WIPI1, WNT11, WNT2B, YAE1, YOD1, YPEL2, ZACN, ZBTB32, ZBTB7C, ZC3H12A, ZC3H12C, ZC3HAV1, ZCWPW1, ZDHHC11, ZFAND2A, ZFP2, ZFP69B, ZGLP1, ZNF114, ZNF165, ZNF23, ZNF441, ZNF474, ZNF572, ZNF582, ZNF682, ZNF697, ZNF841, ZNF844, ZSCAN12, ZSCAN5A

Column: 13058_2022_1591_MOESM3_ESM.xlsx-DEGs_downreg_with_MBZ_treatment-SUM159
Caption: MDA-MB-2**3**  Additional file 3. Differential Expression Data
Genes (1350): A2M, A4GALT, AASS, ABCA6, ABCA7, ABCA8, ABCA9, ABCB1, ABCB4, ABCB7, ABCC4, ABCD1, ABCG1, ABHD4, ABLIM2, ABRAXAS1, ACACA, ACAN, ACKR1, ACKR3, ACOT1, ACOT2, ACP4, ACP5, ACSF2, ACSL1, ACSS1, ACTA2, ACTBL2, ACTR3C, ACVR2A, ADA, ADAM22, ADAMTS10, ADAMTS14, ADAMTS15, ADAMTS2, ADAMTS7, ADAP1, ADD3, ADGRA2, ADGRB3, ADGRD1, ADGRE1, ADGRG2, ADGRL1, ADGRL3, ADORA1, AFF1, AFF2, AGT, AHRR, AKR1B15, AKR1C3, ALDH1L2, ALDH3A1, ALDH3A2, ALDH3B1, ALDH5A1, ALOX5, ALPK1, ALPK2, ALX4, AMIGO1, AMPH, ANGPT1, ANKEF1, ANO5, ANTXR1, ANXA8L1, ANXA9, AOC1, AOC3, AP2A1, APBB1, APCDD1, APEX1, APH1B, APLP2, APOBEC3F, APOC1, APOC3, APOE, AR, ARHGAP23, ARHGAP25, ARHGAP28, ARHGAP6, ARHGEF10L, ARHGEF17, ARHGEF3, ARHGEF6, ARID5B, ARK2C, ARL15, ARNT2, ARPIN, ARRB1, ARRB2, ASAH1, ASB9, ASIC1, ASS1, ATF7, ATOH8, ATP1A2, ATP8A1, ATP9B, ATXN7L1, AXIN2, AZIN2, B4GALNT4, B4GALT5, BACE1, BACE2, BAIAP3, BBOX1, BBS9, BCAM, BCL2, BCL2L14, BCL9, BDKRB2, BEAN1, BEX3, BGN, BICC1, BIRC7, BLTP1, BMF, BMP1, BMP4, BPIFA2, BPIFB4, BTBD2, BTG2, BTN3A3, C10orf143, C1GALT1C1L, C1QTNF1, C1QTNF6, C1R, C1RL, C1S, C1orf115, C1orf198, C1orf21, C1orf50, C2, C3, C4A, C4B, C4BPA, C6orf163, C9orf85, CA11, CACFD1, CACNB3, CADM3, CADM4, CADPS2, CALCR, CALD1, CALHM5, CAMK2D, CAMK2N1, CAMLG, CAMP, CAP2, CAPS, CARHSP1, CASD1, CASTOR1, CASTOR2, CATSPERB, CBLN3, CBX6, CCDC102A, CCDC102B, CCDC121, CCDC146, CCDC180, CCDC192, CCDC33, CCDC69, CCDC71L, CCDC80, CCDC88C, CCDC92, CCL5, CCN5, CCNB1IP1, CCND2, CCNG1, CCNI, CD109, CD14, CD180, CD24, CD34, CD36, CD37, CD7, CD74, CD81, CDC42EP5, CDH19, CDH3, CDH6, CDH8, CDK18, CDKAL1, CDON, CEACAM1, CEBPA, CEBPD, CEMIP2, CEP162, CEP68, CERS4, CES1, CFB, CFD, CFH, CFHR3, CH25H, CHI3L1, CHI3L2, CHMP3, CHP1, CHRM3, CHST1, CHST15, CHURC1, CISH, CKB, CKMT1A, CKMT1B, CLDN23, CLEC3B, CLIP4, CLMN, CLSTN3, CLU, CMBL, CMKLR1, CMTM8, CNN2, CNPY4, CNR1, CNRIP1, CNTN1, CNTN5, CNTNAP1, CNTNAP2, CNTNAP3, CNTNAP3B, CNTNAP4, COL12A1, COL14A1, COL15A1, COL16A1, COL18A1, COL1A1, COL27A1, COL3A1, COL4A2, COL4A4, COL4A5, COL5A1, COL6A1, COL6A2, COL6A3, COL9A2, COLEC12, COQ8A, CP, CPD, CPE, CPQ, CPS1, CPVL, CPZ, CRACD, CRAT, CREB3L3, CREG1, CRIM1, CRIP2, CRISP3, CROCC2, CROT, CRTAP, CRTC1, CRTC3, CSF3R, CSNK2A2, CST7, CTDSP2, CTDSPL, CTF1, CTNND2, CTSA, CTSD, CTSF, CTSH, CTSO, CTXN1, CUEDC1, CUX1, CXADR, CXCL12, CXCL16, CXCR4, CXXC4, CXXC5, CYBRD1, CYGB, CYP17A1, CYP19A1, CYP1B1, CYP2A6, CYP2U1, CYP2W1, CYP4F12, DAAM2, DBP, DBT, DCBLD1, DCHS2, DCLK1, DDR1, DELE1, DENND2D, DENND6B, DEPP1, DEPTOR, DGLUCY, DHRS13, DHRSX, DIRAS1, DIS3L, DLG4, DLG5, DLK2, DMKN, DMTN, DNAH2, DNAJC18, DNAJC22, DNAJC4, DNMT3A, DOC2B, DOCK11, DOK4, DPH5, DPYD, DPYSL2, DPYSL3, DRAM1, DRAM2, DTNA, DTX4, DUSP23, DUSP26, DYDC2, DYM, EBF1, EBF4, EDA, EDNRA, EDNRB, EEF1A1, EEF1A2, EEF1AKMT3, EEF2, EEPD1, EFEMP1, EFHD1, EFNA3, EFNA4, EFNB3, EIF2S3, EIF3E, EIF3F, EIF3L, EIF4B, EIF4E3, ELANE, ELF2, ELMO1, ELOVL3, EMB, EMP2, ENDOD1, ENPP2, EPB41L5, EPHA7, EPHX1, EPSTI1, ERGIC3, ERICH2, ERMAP, ERMP1, ETV2, EVA1B, EVA1C, EVL, EYA2, F10, F11R, F2R, F2RL2, FAAH2, FABP7, FAIM2, FAM117B, FAM124A, FAM131B, FAM167B, FAM171A2, FAM20A, FAM20C, FAM227B, FAT4, FAXDC2, FBLIM1, FBLN1, FBLN2, FBLN5, FBN1, FBXL4, FBXO32, FCGBP, FCGR2A, FCGR3B, FCGRT, FCN2, FGD4, FGR, FHL1, FHL3, FIBIN, FKBP10, FKBP7, FKBP9, FLG, FLRT2, FMO1, FMO2, FMO3, FMO4, FN1, FN3K, FOXN3, FOXO3B, FOXO6, FRAT1, FRK, FSTL1, FUCA1, GAA, GAB1, GABRB3, GAL, GALNT15, GAMT, GARIN5A, GAS1, GAS6, GASK1B, GATA3, GBGT1, GBP2, GBP4, GC, GEMIN8, GGT5, GHDC, GIMAP2, GIMAP8, GIP, GLB1L2, GLDN, GLIS2, GLRB, GLT8D2, GLUL, GMFG, GMPR, GMPR2, GNAL, GNG10, GNG8, GNGT1, GOLGA8O, GPAM, GPD1L, GPHN, GPIHBP1, GPM6A, GPM6B, GPNMB, GPR137B, GPR153, GPR162, GPRASP2, GPRASP3, GPRC5B, GPRIN3, GRAMD1A, GRID1, GRIK2, GRINA, GRN, GSTA1, GSTA2, GSTA4, GTF2I, GUCY1A2, GXYLT2, GYPC, H6PD, HAPLN3, HAUS4, HBP1, HCAR2, HCAR3, HCN4, HDAC11, HEBP1, HEG1, HEPH, HERC6, HEXA, HEXD, HGSNAT, HIC1, HLA-A, HLA-B, HLA-C, HLA-F, HLF, HP, HPN, HR, HRCT1, HS6ST1, HSBP1L1, HSD17B11, HSPG2, HTR1D, HTR3E, HTRA1, IBSP, ICA1L, IDUA, IFI44L, IFIH1, IFIT3, IFITM1, IFITM2, IFITM3, IFNGR1, IGBP1, IGF1R, IGFBP4, IGFBP5, IGSF10, IGSF3, IL17RB, IL17RC, IL1R1, IL1R2, IL20RB, IL27RA, IL34, IL3RA, ILDR1, IMPA2, INAFM1, ING4, INMT, INPP4B, INPP5J, INSYN1, IP6K3, IQGAP2, IQSEC1, IRF2BP2, IRGC, ISLR, ITGA1, ITGAL, ITGB2, ITGB4, ITIH3, ITPKB, JAK1, JAK2, JAK3, JPH2, JUP, KANK2, KBTBD11, KCNB1, KCNE3, KCNG2, KCNH3, KCNIP3, KCNJ8, KCNK13, KCNK2, KCNT2, KCTD12, KIAA1143, KIAA1549, KITLG, KLHDC1, KLHDC8B, KLHL24, KLRC3, KNDC1, KRCC1, KREMEN1, KRTAP1-5, L1CAM, LAMA2, LAMA5, LAMB1, LAMB2, LAMC1, LBP, LCN10, LDB3, LENG9, LEPROT, LETMD1, LGALS12, LGALS2, LGALS3BP, LGALS9, LHX9, LIFR, LIMD2, LLGL2, LMBRD1, LMCD1, LMO2, LMOD1, LOC102723475, LOC102724200, LOC102724560, LOC124902694, LOXL1, LPAR1, LPCAT3, LRFN1, LRG1, LRMDA, LRP1, LRP1B, LRP4, LRRC38, LRRC61, LRRC73, LRRC75B, LTA4H, LTBP3, LTBP4, LY6E, LYPD8, MACC1, MACROD1, MAMDC2, MAML2, MAN2B1, MAN2B2, MAP2, MAP2K2, MAP2K5, MAP3K12, MAPK10, MAPT, MARCKSL1, MARCO, MASP1, MAST3, MATCAP2, MATN2, MBOAT2, MBTPS2, MCC, MDGA1, MEGF6, MEGF8, MEGF9, MEIS3, MERTK, MEX3A, MFGE8, MGARP, MGAT3, MGAT4C, MGP, MGST2, MID1IP1, MIMS2, MKX, MLLT3, MLXIPL, MMP11, MMP15, MMP2, MMP28, MMRN2, MOB3B, MOSPD3, MPDZ, MPP7, MPST, MR1, MRC2, MSC, MSTN, MTA3, MTARC1, MTARC2, MTERF2, MTUS1, MUC1, MUC15, MXD4, MXRA5, MYBPC1, MYBPC2, MYCN, MYL9, MYLK, MYLK4, MYO1D, N4BP2L1, NALCN, NANOS1, NATD1, NCK1, NCOA7, NEBL, NECAB1, NEO1, NES, NFAM1, NFATC4, NFE2, NFYB, NIPAL2, NIPSNAP3B, NKAIN2, NKD2, NME9, NMNAT2, NNMT, NNT, NOA1, NOB1, NOD1, NOL4L, NOP53, NOTCH3, NOTUM, NOVA2, NPC2, NPTXR, NPY2R, NR1H3, NRCAM, NREP, NRIP2, NRN1, NRTN, NSUN3, NT5DC1, NTNG2, NUCB1, NUMBL, NUP210, NXN, NXNL2, OAS2, OASL, ODAD2, OLFM2, OLFML2A, OLFML2B, OLFML3, OPRL1, ORAI3, ORM1, ORM2, OS9, OSBPL5, OSMR, P2RY8, P4HA3, PABPC1, PAH, PALD1, PAMR1, PARD3B, PARP11, PARP14, PARS2, PARVA, PATZ1, PBXIP1, PC, PCBP2, PCBP3, PCDH17, PCDH18, PCDHB10, PCDHB12, PCDHB13, PCDHB14, PCDHB16, PCDHB2, PCDHB3, PCDHB5, PCDHB6, PCDHB7, PCDHB9, PCDHGA1, PCDHGA10, PCDHGA2, PCDHGA4, PCDHGA5, PCDHGA9, PCDHGB7, PCDHGC3, PCOLCE, PCSK6, PCSK9, PCYOX1, PDCD4, PDE5A, PDGFC, PDGFRA, PDGFRB, PDK2, PDK3, PDK4, PDLIM1, PDLIM2, PDPN, PEBP4, PELI2, PEX11A, PGLS, PGPEP1, PGRMC2, PHEX, PHLDB1, PIEZO2, PIGZ, PIK3AP1, PIK3IP1, PIK3R1, PIK3R3, PKD1L2, PKD2, PKIG, PKP3, PLA2R1, PLAAT4, PLAC8, PLAC9, PLBD2, PLCD1, PLCG2, PLD1, PLD2, PLD3, PLEKHA4, PLEKHA6, PLEKHF1, PLEKHS1, PLIN4, PLIN5, PLPP3, PLSCR4, PLXDC2, PLXNB2, PLXND1, PNMA2, PNPLA7, PNRC1, PODNL1, POGLUT1, POGLUT3, POLL, POLR2M, POU6F1, POU6F2, PPARGC1A, PPFIA2, PPFIBP2, PPL, PPM1E, PPM1L, PPP1R12B, PRAG1, PRCP, PRDM1, PRG4, PRKAG3, PRKCSH, PRKD1, PRKG2, PRKN, PROC, PROS1, PRR36, PRSS23, PRTN3, PRXL2A, PSAP, PSG1, PSKH1, PSPN, PTCH1, PTCHD4, PTEN, PTGFRN, PTGIR, PTGS1, PTK2B, PTK7, PTN, PTP4A3, PTPN13, PTPN4, PTPRC, PTPRD, PTPRS, PTPRU, PTTG1IP, PYGO1, PYROXD2, RAB27A, RAB30, RAB3D, RACK1, RALGAPA2, RAMP1, RAMP3, RANBP3L, RARRES2, RASA4, RASD2, RASGEF1B, RASL10B, RASL11A, RASSF4, RASSF5, RASSF9, RAVER2, RBM38, RBMS3, RBMX, RBMX2, RBP1, RBPMS, RECK, REPIN1, RERG, RESF1, REV3L, RFTN1, RGL1, RGS6, RGS9, RHOU, RIGI, RILP, RIN3, RIPOR2, RMND1, RNASEL, RNF128, RNF130, RNF175, ROR2, RORC, ROS1, RPL10, RPL10A, RPL12, RPL13, RPL13A, RPL14, RPL22, RPL23A, RPL28, RPL29, RPL3, RPL7A, RPS3A, RPS6KA2, RPS9, RRAGB, RRAGD, RSAD2, RTL5, RTN4RL1, RTN4RL2, RTP4, RXFP1, RXRA, S100A8, S100B, S1PR1, S1PR2, SAA1, SAA2, SAA4, SALL4, SAMD11, SARM1, SATB1, SBK1, SCARF2, SCD5, SCN1B, SCN2A, SCN3A, SCN4B, SCN9A, SCNN1A, SCPEP1, SCTR, SDC3, SEC14L5, SECTM1, SELENBP1, SELENOP, SEMA3C, SEMA6B, SEPTIN1, SEPTIN4, SERINC1, SERPINA5, SERPINB1, SERPINF1, SERPINF2, SERPING1, SERPINH1, SESN1, SESN3, SETBP1, SETMAR, SEZ6L2, SFRP2, SGCA, SGCE, SGPP2, SGSH, SH3BGRL, SH3BP2, SHC2, SIAE, SIDT2, SIGLEC15, SIPA1L2, SLAMF8, SLC12A7, SLC12A9, SLC1A3, SLC1A7, SLC25A23, SLC25A6, SLC27A1, SLC27A2, SLC27A3, SLC29A3, SLC29A4, SLC2A10, SLC2A4, SLC2A5, SLC2A8, SLC2A9, SLC43A1, SLC43A2, SLC44A1, SLC44A5, SLC46A3, SLC47A2, SLC5A3, SLC6A16, SLC6A9, SLC7A7, SLC9A9, SLCO1A2, SLCO2A1, SLIT2, SMARCA1, SMARCD3, SMIM1, SMIM36, SMOC1, SNCA, SNCAIP, SND1, SNED1, SNTB1, SNX10, SNX33, SOCS1, SOD3, SORBS2, SORCS2, SORT1, SOWAHA, SOX2, SOX4, SOX6, SPARC, SPARCL1, SPATA7, SPNS3, SPON2, SPTSSA, SREBF1, SRPX, SRRM3, SSBP2, SSC4D, SSC5D, ST13, ST3GAL6, ST6GALNAC2, ST8SIA1, STAC2, STAP2, STARD5, STAT2, STAT5A, STEAP3, STING1, STYXL2, SULF1, SULF2, SVEP1, SVIL, SYCP3, SYNGR1, SYNM, SYNPO, SYNPO2, SYT2, TAMALIN, TBC1D17, TBC1D2, TBCEL, TBL1X, TBL1XR1, TC2N, TCF25, TCF7L1, TCN2, TEAD2, TENM1, TENM2, TEX52, TEX9, TFDP2, TFPI, TGFB1I1, TGFB2, TGFBI, TGFBR3, TGIF2, THBS1, THG1L, THNSL1, THRA, TIGD5, TIMM9, TIMP2, TIMP3, TIRAP, TJP3, TKT, TLCD2, TLCD4, TLE2, TLL1, TLR3, TLR4, TMC8, TMEM106B, TMEM117, TMEM121, TMEM130, TMEM140, TMEM150A, TMEM176A, TMEM176B, TMEM178B, TMEM192, TMEM204, TMEM25, TMEM37, TMEM59L, TMEM86A, TMOD1, TMPRSS15, TMT1A, TNFRSF19, TNFRSF1A, TNFRSF8, TNFSF10, TNFSF12, TNS2, TNS3, TOP1MT, TP53, TP53I11, TP53INP1, TP53INP2, TP63, TPD52L1, TPGS1, TPO, TPP1, TPT1, TRABD2B, TRAM1L1, TRANK1, TRDN, TREM2, TRHDE, TRIB2, TRIM15, TRIM17, TRIM2, TRIM22, TRIM24, TRIM29, TRIM5, TRIM54, TRPC4, TRPM2, TSHZ2, TSKU, TSPAN32, TSPAN6, TTC29, TTC39C, TTYH3, TUB, TXNDC16, TXNIP, TXNRD1, UBA7, UBE2R2, UBXN1, UNC5B, USP54, UTP14C, VASH1, VASN, VCAM1, VCAN, VEGFB, VENTX, VIPR1, VPS13C, VPS37D, VSIG10, VSIR, VSTM2L, VWA1, VWA5A, WASHC2A, WBP1L, WDR81, WNT5B, WNT6, WWC3, XKR3, YPEL2, YPEL3, ZAP70, ZBED3, ZBED6, ZBTB46, ZBTB7C, ZBTB8B, ZCCHC24, ZDHHC1, ZFP14, ZFP36L2, ZHX2, ZIC4, ZKSCAN1, ZMAT3, ZNF112, ZNF141, ZNF16, ZNF219, ZNF225, ZNF235, ZNF250, ZNF277, ZNF282, ZNF284, ZNF30, ZNF32, ZNF324, ZNF33A, ZNF33B, ZNF358, ZNF362, ZNF366, ZNF396, ZNF425, ZNF428, ZNF436, ZNF446, ZNF467, ZNF48, ZNF524, ZNF532, ZNF540, ZNF559, ZNF579, ZNF581, ZNF585B, ZNF613, ZNF629, ZNF660, ZNF704, ZNF713, ZNF771, ZNF775, ZNF792, ZNF836, ZNF84, ZSCAN2, ZSCAN31
